Paper: PMC8038172
Gene lists read by software from the paper's tables and supplementary files (Rummagene). Names were converted to human gene symbols, whatever the organism studied; row order is not kept.

Column: ijerph-18-03718.nxml--Questions
Caption: **Table 1**  Means of the questionnaire items in the different phases of the studyIG PREC1SDC2C3C4C5C6C7C8C9C10
Genes (8): C9, C2, C3, C4A, C7, C6, C12orf57, C5
